Source: Rummagene, which extracts columns of genes from supplementary tables. Genes are given as human symbols even where the study used another organism, and not in the table's order.

Genes (20): STAT3 PROM1 FOXO1 HAVCR2 CXCR5 ALDH1A1 AKT1 THY1 SOX9 CD44 NFATC2 MET IL17A EPCAM NANOG CD24 KLF4 CXCR3 SOX2 STAT6
Column: mmc2.xlsx-Sheet1-Antibody

Genes (23): STAT6 CD24 NANOG CDH1 KLF4 CXCR3 CD44 ALDH1A1 AKT1 CXCR5 STAT3 PROM1 EPCAM MET SOX2 NFATC2 SOX9 POU5F1 HAVCR2 IL17A THY1 HIF1A FOXO1
Column: mmc3.xlsx-Sheet1-Expression_level_of_antibody_in_different_subgroups

Paper: PMC10339262
